Paper: PMC3035880
Gene lists read by software from the paper's tables and supplementary files (Rummagene). Names were converted to human gene symbols, whatever the organism studied; row order is not kept.

Column: JYPharm-2-27.nxml--Batch_code
Caption: and % yield of the factorial design batches (F1 to F9) are shown in **Table 1**  A 32 full factorial design layoutF1F2F3F4F5F6F7F8F9Translation of coded levels in actual unitsVariable levelDrug to polymer ratio (X1)Surfactant concentration (X2)
Genes (7): F2, ATP5PF, F5, F9, F7, F8, F3
